Paper: PMC7251640
Source: Rummagene, which extracts columns of genes from supplementary tables. Genes are given as human symbols even where the study used another organism, and not in the table's order.

Column: v1.xml-Table_2-Stromal_component
Genes (11): MMP9, IGF1, CCR10, CXCR4, CCR7, EGF, MMP2, CCR9, CCR4, VEGFA, MMP3
